Gene lists read by software from the paper's tables and supplementary files (Rummagene). Names were converted to human gene symbols, whatever the organism studied; row order is not kept.

Genes (5): PTEN, RB1, ROS1, TERT, TP53
Column: fphar-16-1522542.nxml-TABLE_1-Gene

Paper: PMC12069334
